Paper: PMC2374997
Gene lists read by software from the paper's tables and supplementary files (Rummagene). Names were converted to human gene symbols, whatever the organism studied; row order is not kept.

Column: gb-2007-8-8-r166.nxml--Gene_symbol
Caption: miRNAs targeting the same gene. Using the target predictions from PicTar [23], we identified 6,**1**  The 50 genes targeted by the most miRNAs using PicTar target predictionsATXN1CPEB4MECP2OTUD4OGTPURBEIF2C1CPEB2PLAG1NOVA1DYRK1AHIC2RAP2CTRPS1NARG1NLKBACH2KLF12QKICPEB3USP6YTHDF3ESRRGCCND2CCNJRSBN1NFAT5CAMTA1CNOT6E2F3CHES1ANK2MAP3K3DNAJC13MNTPPARGC1ATRIM2ZNF238PAFAH1B1HMGA2FNDC3BFBXO33STC1CPDCHD9KIAA0261RNF38BAZ2ACBFA2T3FNDC3A
Genes (50): AGO1, ANK2, ATXN1, BACH2, BAZ2A, CAMTA1, CBFA2T3, CCND2, CCNJ, CHD9, CNOT6, CPD, CPEB2, CPEB3, CPEB4, DNAJC13, DYRK1A, E2F3, ESRRG, FBXO33, FNDC3A, FNDC3B, FOXN3, HIC2, HMGA2, KLF12, MAP3K3, MECP2, MNT, NAA15, NFAT5, NLK, NOVA1, OGT, OTUD4, PAFAH1B1, PLAG1, PPARGC1A, PURB, QKI, RAP2C, RNF38, RSBN1, STC1, TRIM2, TRPS1, USP6, WAPL, YTHDF3, ZBTB18
